Paper: PMC4766617
Gene lists read by software from the paper's tables and supplementary files (Rummagene). Names were converted to human gene symbols, whatever the organism studied; row order is not kept.

Column: 12864_2016_2464_MOESM12_ESM.xlsx-Sheet1-node1
Genes (25): TNNC2 ASL MYL2 TPM4 BANF1 MYH4 AGT MYL7 MYH7 PYCR2 GOT1 MYH10 PCK2 GGPS1 MDH1 MT-ATP6 OTC MYH1 BIN1 ALDH18A1 CASQ2 MYL3 GOT2 BLVRA NHERF2

Column: 12864_2016_2464_MOESM12_ESM.xlsx-Sheet1-node2
Genes (20): ASAP2 CSRP2 PCK2 GOT2 CS TNNC2 ALDH18A1 MT-ATP8 HMOX2 ASL MYL2 MDH1 MYL7 CASQ2 MYH7 ASPH CALM1 FDPS PLCB1 LEMD2
